Paper: PMC11679059
Source: Rummagene, which extracts columns of genes from supplementary tables. Genes are given as human symbols even where the study used another organism, and not in the table's order.

Column: toxics-12-00929.nxml-Table_1-Name
Genes (22): CASP3 TGFB1 ESR1 PTGS2 NFKB1 ALB HIF1A TP53 MYC SRC MMP9 IL1B AKT1 HSP90AB1 IGF1 STAT3 BCL2 TNF CCND1 EGFR HSP90AA1 ERBB2
